Gene lists read by software from the paper's tables and supplementary files (Rummagene). Names were converted to human gene symbols, whatever the organism studied; row order is not kept.

Genes (9): ACTB DHX58 IFNB1 ISG20 MT1E MTX1 OASL PARP14 RIGI
Column: 41598_2022_11275_MOESM1_ESM.docx-1-Gene
Caption: collected at the culture endpoint to assess viral replication by plaque assay (Supplementary Fig. **1**)  Supplementary Information 1

Genes (7): DHX58 ISG20 MT1E MT1X OASL PARP14 RIGI
Column: 41598_2022_11275_MOESM1_ESM.docx-2-Unnamed_0
Caption: collected at the culture endpoint to assess viral replication by plaque assay (Supplementary Fig. **1**)  Supplementary Information 1

Genes (7): DHX58 IFNL1 ISG20 MT1E MTX1 OASL RIGI
Column: 41598_2022_11275_MOESM1_ESM.docx-3-mRNA_by_qRT-PCR_adj_p-value_C_I
Caption: collected at the culture endpoint to assess viral replication by plaque assay (Supplementary Fig. **1**)  Supplementary Information 1

Paper: PMC9072346
